Paper: PMC12872514
Source: Rummagene, which extracts columns of genes from supplementary tables. Genes are given as human symbols even where the study used another organism, and not in the table's order.

Column: fimmu-17-1715313.nxml-Table_1-GENE
Genes (9): CNR2, FGF2, FMOD, GAPDH, HAS2, NOS2, PIEZO1, TNC, YAP1
